Paper: PMC12686428 (part 5 of 10)
Source: Rummagene, which extracts columns of genes from supplementary tables. Genes are given as human symbols even where the study used another organism, and not in the table's order.

Column: 12276_2025_1573_MOESM2_ESM.xls-Supplementary_Table_13-Unnamed_30
Genes (490): ABHD2, ABRACL, ACTA2, ACTB, ACTN1, ACTN4, ACVR1, ADAM12, ADAMTS12, ADAR, ADGRL2, AEBP1, AKAP13, ALDH18A1, ALDH1B1, ANGPTL2, ANKH, ANTXR1, ANXA11, AOPEP, APCDD1, APOL2, ARF1, ARF4, ARHGAP18, ARHGDIA, ARL2, ARL4C, ARPC1B, ASAP1, ASPN, B2M, BABAM2, BACC1, BAG2, BASP1, BAX, BBLN, BGN, BHLHE40, BHLHE41, BRI3, BST2, C11orf96, C1QTNF3, C1QTNF6, C1QTNF7, C1orf198, C1orf56, CADM1, CALD1, CALM2, CALU, CAPZB, CCL11, CCN2, CCND1, CCZ1, CD55, CD99, CDC42EP3, CDH11, CDK2AP1, CDKN2A, CERCAM, CFL1, CHCHD10, CHLSN, CHMP1B, CHMP6, CHN1, CHPF, CHST11, CILP, CILP2, CLEC11A, CLEC2B, CMIP, CMPK2, CMTM3, CMTM8, CNN2, CNN3, CNP, CNTN1, COL10A1, COL11A1, COL12A1, COL16A1, COL18A1, COL1A1, COL1A2, COL3A1, COL4A1, COL4A2, COL5A1, COL5A2, COL6A1, COL6A2, COL6A3, COL8A1, COL8A2, COLEC12, COMP, COPZ2, COX7A1, COX7A2L, CREB3L1, CSRP1, CTHRC1, CTNNB1, CTNNBIP1, CTSA, CTSK, CTSS, CTSZ, CYTH3, DAP, DAZAP2, DCBLD1, DCXR, DENND2B, DERL3, DIO2, DKK3, DPYSL3, DR1, DYNLT3, ECM1, EDIL3, EDNRA, EFEMP2, EGR2, EHD4, EIF2AK2, ELOB, EMC10, EMILIN1, ENG, EPDR1, EPSTI1, EPYC, ERAP2, ETV1, EVA1B, EVL, F2R, FABP5, FAM114A1, FAM20C, FAM3C, FAM89B, FAP, FARP1, FBLIM1, FBXO32, FHL2, FHL3, FIBIN, FILIP1L, FKBP10, FKBP7, FKBP9, FLNA, FMOD, FN1, FNDC1, FOSL2, FOXP1, FRZB, FXYD6, FZD1, GABARAP, GALNT1, GALNT10, GAS6, GASK1B, GBP1, GDI2, GJA1, GJB2, GLIPR2, GNB5, GOLIM4, GOLM1, GOLM2, GOLT1B, GPC1, GPM6B, GPX8, GUCY1A1, H1-0, HACD4, HCFC1R1, HEPH, HES1, HES4, HLA-A, HLA-B, HLA-C, HMCN1, HOPX, HOXA3, HOXB2, HOXB3, HOXB4, HSPG2, HTRA1, HTRA3, ID1, IDS, IER2, IFI27, IFI35, IFI44, IFI44L, IFI6, IFIT1, IFIT3, IFITM1, IFITM3, IGFBP2, IGFBP5, IGFBP7, IL32, ILK, INHBA, IRAG1, IRF2BPL, IRF7, ISG15, ISLR, ISM1, ITGA1, ITGA11, ITGB1, ITGB5, ITGBL1, ITM2C, ITPRIP, JTB, KDELR3, KIAA1217, KIF26B, LAMP5, LAP3, LBH, LEF1, LGALS1, LGALS3BP, LGALS9, LMO7, LOXL1, LOXL2, LRCH1, LRRC15, LRRC17, LTBP2, LY6E, MAGED2, MARCKS, MARVELD1, MDK, MEF2C, MFAP2, MINDY2, MMP11, MMP14, MMP2, MORF4L1, MOXD1, MPLKIP, MPRIP, MSRB1, MSRB3, MX1, MX2, MXRA8, MYH9, MYL12A, MYL9, MYLK, MYO1D, MYO6, NBL1, NDUFA12, NDUFA3, NDUFC2, NET1, NEXN, NFE2L3, NHERF2, NICOL1, NINJ2, NKD1, NKD2, NMI, NR2F2, NRBP1, NREP, NRP2, NT5C3A, NTM, NUAK1, NXN, OAS1, OAS2, OAS3, P3H1, P3H3, P3H4, PALLD, PAM, PARP14, PARP9, PARVA, PAXX, PCGF2, PCOLCE, PDGFC, PDGFRB, PDLIM2, PDLIM5, PDLIM7, PEBP1, PFDN4, PFN2, PHC2, PHLDA1, PHLDA3, PKM, PLAU, PLD3, PLOD1, PLPP4, PLSCR1, PLXDC1, PLXNC1, PMEPA1, PML, PODNL1, POSTN, PPDPF, PPFIBP1, PPIC, PPM1K, PPP1CC, PRDM1, PRMT2, PRRX1, PSMB10, PSMB9, PTEN, PTK7, PTMS, PXDN, PYCR1, RAB31, RAC3, RAI14, RALB, RARRES2, RBP1, RCN1, RCN2, RCN3, REEP3, RGCC, RGS16, RGS3, RHOBTB3, RIGI, RIN2, RNF213, RPL36A, RPS27L, RRBP1, RSAD2, RTL8C, RTRAF, RUNX2, SAMD9, SAMD9L, SCG5, SCT, SDC1, SDC2, SEC22B, SEC31A, SELENOM, SEPTIN7, SERINC2, SERINC5, SERPINH1, SFRP2, SFRP4, SH3BGRL, SH3PXD2A, SH3PXD2B, SHFL, SHISA2, SHISA5, SLC38A5, SLC39A13, SLC6A6, SMARCB1, SMC4, SMCO4, SMIM29, SMIM3, SMTN, SMYD3, SNX7, SP100, SPARC, SPARCL1, SPATS2L, SPHK1, SPON1, SPON2, SRP9, SRPX2, ST3GAL4, STAT1, STK17B, STMN1, SUGCT, SULF1, SYTL2, TAGLN, TAX1BP3, TCEAL4, TCEAL8, TCF12, TCF4, TCN2, TEAD1, TGFB1I1, THBS2, THY1, TIA1, TIMP2, TIMP3, TMED3, TMEM158, TMEM167A, TMEM204, TMEM263, TMEM45A, TMSB10, TNFRSF19, TNFSF10, TPM1, TPM2, TPM4, TRIB2, TRIL, TRIM22, TSC22D3, TSKU, TSPAN9, TTC3, TTYH3, TUBB, TWIST1, TYMP, UBE2E3, UBE2L6, UNC5B, USP18, UXS1, VCAN, VMP1, VOPP1, VSNL1, WASL, WBP1L, WDR1, WIPF1, WLS, WWTR1, XAF1, YIF1A, YPEL3, ZEB1, ZFHX3, ZMAT3, ZNF428, ZNF469, ZYX

Column: 12276_2025_1573_MOESM2_ESM.xls-Supplementary_Table_13-Unnamed_31
Genes (542): AADAC, AAMDC, ABI3BP, ACAA2, ACTG1, ADAM15, ADAM9, ADAMTS9, ADGRD1, AGFG1, AK4, ALDH1A2, ALDH1A3, ALDH3B1, ALDOA, ALKBH7, ALOX15, ANGPTL4, ANP32B, ANXA2, ANXA3, ANXA8, AP1M2, AP2S1, APLP1, APLP2, APOA1, APOC1, APRT, AQP1, ARHGAP29, ARHGAP5, ARPC2, ARPC3, ARSI, ASPHD1, ASS1, ATOX1, ATP13A3, ATP2B1, ATP2B4, ATP5F1D, ATP5F1E, ATP5MC1, ATP5MC2, ATP5MC3, ATP5ME, ATP5MK, ATP5PD, ATP5PF, AURKAIP1, BCAT1, BDKRB1, BICDL1, BID, BIRC3, BNC1, BNIP3, BTF3, C12orf75, C19orf33, C19orf53, C1GALT1, C2, C3, CA12, CA9, CADM3, CALB2, CALR, CAPG, CAPNS1, CARHSP1, CARNS1, CAV1, CAV2, CCBE1, CCDC71L, CCDC80, CCNYL1, CD151, CD200, CD248, CD44, CD7, CD82, CDC25B, CDH6, CDV3, CENPW, CFB, CHCHD2, CHI3L1, CHMP2A, CKAP4, CLDN1, CLDN15, CLIC1, CLTB, COBLL1, COTL1, COX4I1, COX5A, COX5B, COX6B1, COX7A2, COX7B, COX7C, COX8A, COXFA4, CPA4, CRIP1, CTNNAL1, CTSB, CUTA, CUX1, CXADR, CXCL1, CXCL6, CXCL8, CYB5A, CYBA, CYSTM1, DAB2, DAXX, DECR1, DES, DIAPH3, DMKN, DNAJC22, DNPH1, DPP4, DPYS, DRAM1, DSC2, DSC3, DSG2, DSP, DUSP23, DUSP6, EDEM2, EEF1A1, EEF1B2, EGFL6, EIF4EBP1, EIF5A, EMC6, EMILIN2, EMP3, ENO1, ENPP2, EPHB6, ERO1A, EZR, FAM110C, FAM162A, FCMR, FDCSP, FIS1, FKBP11, FKBP2, FLNC, FLRT2, FRAS1, FTH1, FXYD5, GALNT18, GALNT2, GALNT9, GAPDH, GAS1, GATA6, GCNT1, GNG5, GPRC5B, GPX1, GPX4, GRAMD1A, GSTO1, GTF3C6, GUK1, GYPC, HDDC2, HEG1, HIF1A, HIGD2A, HILPDA, HINT1, HK2, HMGA1, HMGN1, HP, HS2ST1, HSD17B6, HSP90B1, HSPA5, HSPB7, IGFBP3, IL18, IL1R1, IL6ST, ITGA3, ITGA5, ITGB8, KLF6, KLK11, KLK8, KRT18, KRT19, KRT7, KRT8, LACC1, LAMTOR5, LDHA, LGALS1, LGALS2, LGI2, LIF, LMAN1, LOX, LRATD2, LRRC59, LRRFIP1, LRRN4, LSR, LXN, MAF, MANF, MAOB, MARCHF3, MCRIP2, MEDAG, MELTF, MFSD2A, MGST2, MICOS10, MIF, MMEL1, MRPL12, MRPL14, MRPL20, MRPL23, MRPL51, MRPL52, MRPL53, MRPL54, MRPS12, MSLN, MST1, MT-ATP6, MT-CO1, MT-CO2, MT-CO3, MT-ND1, MT1E, MT1F, MT1G, MT1X, MT2A, MTSS1, MYDGF, MYL6, MYRF, MZT2A, NACA, NAXE, NDRG1, NDUFA1, NDUFB2, NDUFB9, NDUFC1, NDUFS5, NDUFS6, NEO1, NHERF1, NINJ1, NKX3-1, NMB, NOP10, NSA2, NUCB2, NUDT5, NUTF2, OCIAD2, ODC1, OLA1, OSR1, OST4, OSTC, P4HA1, P4HB, PAFAH1B3, PAPPA, PARD6B, PARK7, PDCD5, PDIA6, PDLIM1, PDPN, PDZK1IP1, PFN1, PGAM1, PGK1, PHGDH, PIEZO2, PKM, PLA2G2A, PLAAT3, PLAAT4, PLAT, PLIN2, PLOD2, PLP2, PLS3, POLE4, POLR2L, POMP, PON2, PPIA, PPIB, PPP1CA, PPP1R14B, PRDX5, PRG4, PROCR, PTGIS, PTGS1, PTGS2, PTPRF, PTRHD1, PTX3, PYCARD, QSOX1, RAB11FIP1, RAB13, RAB7B, RAC2, RACK1, RAMP1, RAMP2, RARRES1, RBFOX1, RBIS, RBM47, RBP4, RBX1, REC8, REG3G, RFLNA, RHOB, RHOC, RHOU, RPL10A, RPL11, RPL12, RPL13, RPL13A, RPL14, RPL18, RPL18A, RPL19, RPL22L1, RPL23, RPL23A, RPL24, RPL26, RPL27, RPL27A, RPL28, RPL29, RPL3, RPL30, RPL31, RPL32, RPL35, RPL36, RPL36AL, RPL37, RPL37A, RPL38, RPL39, RPL4, RPL41, RPL5, RPL6, RPL7, RPL7A, RPL8, RPL9, RPLP0, RPLP1, RPLP2, RPP25, RPS10, RPS11, RPS12, RPS13, RPS14, RPS16, RPS17, RPS18, RPS19, RPS2, RPS20, RPS21, RPS23, RPS24, RPS26, RPS27A, RPS28, RPS29, RPS3, RPS3A, RPS4X, RPS5, RPS6, RPS7, RPS8, RPSA, RRAS, S100A10, S100A11, S100A16, S100A2, S100A3, S100A6, SBSN, SBSPON, SDC4, SDF2L1, SEC11C, SEC14L2, SEC61B, SEC61G, SELENBP1, SEM1, SERF2, SERPINB2, SERPINE1, SEZ6L2, SF3B5, SGO2, SH2D4A, SH3BGRL3, SH3GLB1, SHB, SIRPA, SLC12A8, SLC16A1, SLC16A3, SLC22A3, SLC25A3, SLC25A6, SLC2A1, SLC2A6, SLC39A8, SLC43A2, SLCO3A1, SLPI, SMS, SMTNL2, SNCG, SNRPD2, SNRPE, SNRPF, SNRPG, SNX10, SOD2, SPRR2F, SQLE, SSR2, SSR4, ST3GAL1, ST3GAL5, STMP1, STXBP2, SUB1, TAFA3, TAGLN2, TBC1D1, TCEAL2, TFPI2, TGFBI, TIMM10, TIMM13, TIMM8B, TIMP1, TJP2, TM4SF1, TMA7, TMED5, TMED9, TMEM132A, TMEM147, TMEM14B, TMEM14C, TMEM151A, TMEM165, TMEM256, TMEM37, TMOD3, TMSB10, TMSB4X, TMX4, TNFAIP3, TNFAIP8, TNFRSF12A, TNFRSF21, TNFRSF8, TOMM6, TOMM7, TPD52L1, TPI1, TPRG1, TPT1, TRAPPC1, TRAPPC2L, TSPO, TSTD1, TUBA1C, TXNDC17, UBA52, UCHL3, UGP2, UPK3B, UPP1, UQCR10, UQCR11, UQCRB, UQCRFS1, UQCRH, UQCRQ, UXT, VAMP8, VCAM1, VCF2, VDAC1, VTN, WFDC2, WT1, ZNF395, ZNHIT1

Column: 12276_2025_1573_MOESM2_ESM.xls-Supplementary_Table_13-Unnamed_32
Genes (515): AADAC, ACOT7, ACTG1, ADAM15, ADD2, AFDN, ALDH1A3, ALYREF, ANAPC11, ANAPC15, ANLN, ANP32B, ANP32E, ANXA2, ANXA3, AP1M2, AP2S1, APLP1, APLP2, APOA1, AQP1, ARHGAP11A, ARL6IP1, ARPC1A, ARPC2, ARPC5, ARPC5L, ARSI, ASF1B, ASPHD1, ASPM, ATAD2, ATAD3A, ATG3, ATP2B4, ATP5MC1, ATP5MC3, ATP5MF, AURKA, AURKAIP1, AURKB, BCL2L12, BID, BIRC5, BOLA3, BRD7, BUB1, BUB1B, C11orf24, C12orf75, CADM3, CALB2, CALM3, CALR, CAPG, CAV1, CAVIN3, CBX1, CBX3, CBX5, CCDC34, CCDC71L, CCDC88A, CCNA2, CCNB1, CCNB2, CCNYL1, CCT5, CCT6A, CD151, CD320, CD44, CD82, CDC20, CDC25B, CDCA2, CDCA3, CDCA5, CDK1, CDKN3, CENPA, CENPE, CENPF, CENPH, CENPK, CENPM, CENPN, CENPS, CENPU, CENPW, CENPX, CEP55, CFB, CFL1, CHAF1A, CHCHD2, CHEK1, CHI3L2, CIAO2A, CIT, CKAP2, CKAP2L, CKAP4, CKAP5, CKLF, CKS1B, CKS2, CLDN1, CLIC1, CLIC4, CLSPN, CNIH4, COA3, COA4, COMMD4, COPS9, COQ2, COTL1, COX17, COX5A, COX7A2, COX7B, COX8A, COXFA4, CRABP2, CRIP1, CXADR, CXCL1, CXCL6, CYB5R2, CYBA, CYC1, DAZAP1, DBI, DCBLD2, DCTN3, DDX21, DDX39A, DECR1, DEK, DEPDC1, DES, DHFR, DIAPH3, DKC1, DLGAP5, DMKN, DNAJC9, DNMT1, DSC3, DSG2, DSP, DTYMK, DUT, DYNC2I2, DYNLL1, EBNA1BP2, EBP, ECT2, EGFL6, EIF3A, EIF4G1, EIF5A, EMC6, EMC9, EMP3, ENO1, ENY2, ERH, ETFB, EZR, FABP5, FANCD2, FANCI, FDCSP, FEN1, FKBP3, FLNC, FOXM1, FXYD5, GANAB, GAPDH, GAR1, GCNT1, GGH, GINS2, GLRX5, GMNN, GNG5, GPC1, GPRC5B, GTF2A2, GTF3A, GTSE1, H2AZ1, H2AZ2, H4C3, HDGF, HELLS, HIF1A, HINT1, HMGA1, HMGB1, HMGB2, HMGB3, HMGN1, HMGN2, HMGN3, HMMR, HNRNPA2B1, HNRNPA3, HNRNPAB, HNRNPD, HNRNPM, HNRNPR, HPRT1, HSP90B1, HSPE1, IDH2, IFT25, IKBIP, ILF2, IQGAP1, ITGA5, JPT1, JPT2, KIF11, KIF14, KIF15, KIF20A, KIF20B, KIF23, KIF4A, KLK11, KNL1, KNSTRN, KPNB1, KRT18, KRT19, KRT7, KRT8, LGALS1, LGALS2, LIF, LMNB1, LMNB2, LRR1, LRRC59, LRRFIP1, LSM3, LSM4, LSM5, MAD2L1, MAD2L2, MAP4K4, MCM3, MCM5, MCRS1, MDH1, MELK, MELTF, MICOS10, MIS18A, MIS18BP1, MKI67, MLEC, MND1, MRPL11, MRPL12, MRPL13, MRPL14, MRPL17, MRPL51, MRPL52, MRPS12, MRPS16, MRPS23, MT-CO2, MT-CO3, MT2A, MTCH2, MTSS1, MUC12, MXD3, MYBL2, MYRF, MZT1, MZT2A, MZT2B, NASP, NAXE, NCAPD2, NCAPG, NDC80, NDUFA2, NDUFA6, NDUFB2, NDUFB3, NDUFS5, NDUFS6, NDUFS8, NEDD8, NEK2, NHERF1, NHP2, NME1, NMU, NOP16, NRAS, NRM, NSD2, NUCB2, NUCKS1, NUCLEOLIN, NUDT1, NUDT5, NUF2, NUSAP1, NUTF2, OCIAD2, ODC1, ORC6, PA2G4, PAFAH1B3, PAICS, PARD6B, PARK7, PARP1, PARPBP, PBK, PCLAF, PCNA, PDAP1, PDCD5, PDLIM1, PDZK1IP1, PFN1, PGAM1, PGP, PHF19, PIMREG, PKM, PKMYT1, PLK1, PLP2, PNN, POC1A, POLE4, POMP, PON2, PPIA, PPIH, PPM1G, PPP1CA, PPP1R14B, PRC1, PRDX3, PRELID1, PRG4, PRKDC, PRR11, PSIP1, PSMA5, PSMA7, PSMB2, PSMB3, PSMB6, PSMC3, PSMC5, PSMD14, PSMD7, PSME2, PTGIS, PTMA, PTMS, PTTG1, RAB13, RAC1, RACGAP1, RAD21, RAD51AP1, RALBP1, RAN, RANBP1, RBM47, RBP4, RBX1, REC8, RHNO1, RHOA, RHOC, RNASEH2A, RNF26, RPA3, RPL22L1, RPL26L1, RPL39L, RPP25, RRM1, RRM2, S100A10, S100A11, S100A16, S100A2, S100A3, S100A6, SAE1, SAPCD2, SBSN, SCARA3, SDC4, SEM1, SERBP1, SERPINB2, SGO1, SGO2, SH2D4A, SH3BGRL3, SHCBP1, SKA1, SKA2, SLC25A5, SLIRP, SLPI, SLTM, SMARCA4, SMC1A, SMC2, SMC3, SMC4, SMS, SNF8, SNRPA1, SNRPB, SNRPC, SNRPD1, SNRPD3, SNRPE, SNRPF, SNRPG, SPA17, SPC24, SPC25, SPDL1, SQLE, SSNA1, SSRP1, STMN1, SUN2, SURF4, SVIP, TACC3, TAFA3, TAGLN2, TIMELESS, TIMM10, TIMM8B, TIMP1, TK1, TM4SF1, TMEM106C, TMEM14B, TMEM14C, TMEM160, TMEM165, TMPO, TMSB15A, TMSB4X, TNC, TNFRSF12A, TOMM6, TOP2A, TPI1, TPM3, TPPP3, TPR, TPRKB, TPX2, TRIOBP, TRIP13, TROAP, TSTD1, TUBA1B, TUBA1C, TUBB, TUBB4B, TUBB6, TUBG1, TXNDC17, TYMS, UBALD2, UBE2C, UBE2L3, UBE2S, UBE2T, UHRF1, UPK1B, UPK3B, UQCC2, UQCR10, UQCRFS1, UQCRQ, VAMP8, VCAM1, VDAC1, VMA21, VRK1, VTN, WDR1, WFDC2, YBX1, YWHAE, YWHAH, ZWILCH, ZWINT

Column: 12276_2025_1573_MOESM2_ESM.xls-Supplementary_Table_13-Unnamed_33
Genes (573): ABCC3, ABCD4, ABHD17C, ABHD2, ABHD8, ABI3BP, ABRAXAS1, ACER3, ACHE, ACKR1, ACOT7, ACSS1, ADAMTSL1, ADAMTSL2, ADARB1, ADCY5, ADH1B, ADISSP, ADRA2A, AIP, ALDH1A1, ALDH2, ALPK1, ANG, ANK2, ANKRD29, ANKRD65, AP1S2, AR, ARC, ARHGAP15, ARHGAP26, ARHGAP29, ARID5B, ARL1, ARL4C, ARL6IP5, ARRDC4, ASB13, ATF5, BACE2, BCL2, BEND5, BEX2, BEX5, BHLHE22, BIRC3, BMP2K, BNC2, BORCS7, BST2, BTN2A2, C16orf89, C19orf25, C1QTNF4, C1RL, C1S, C1orf54, C2CD2, C3, C3orf38, C7, C8orf82, C9orf72, CADM1, CADM3, CALHM6, CBX6, CCDC50, CCDC80, CCL19, CCL21, CCNG1, CCNI, CD200, CD24, CD320, CD40, CD74, CD82, CDC37L1, CDC42SE2, CDK14, CENPW, CEP126, CEPT1, CFB, CFHR1, CGNL1, CH25H, CHODL, CHPT1, CHRDL1, CHRDL2, CHRNA3, CIMAP1B, CIRBP, CITED4, CLGN, CLIC2, CLIP3, CLNS1A, CLSTN3, CLU, CNRIP1, CNTN1, CNTN4, COL14A1, COL4A4, COMMD6, COQ8A, COX15, CP, CRYBG3, CSAD, CSRNP3, CSRP2, CTSH, CTSS, CUTC, CX3CL1, CXCL12, CXCL13, CXCL16, CXCL2, CXCL3, CYB5A, CYP27C1, CYP4F12, CYP7B1, DAAM1, DAPK1, DBI, DCLK1, DEPP1, DERL1, DHRS3, DLL4, DMRTA1, DNAJC7, DOCK10, DPT, DPYSL3, DTNA, EBPL, EDF1, EEF1D, EEF2K, EFNA5, EGLN3, EIF2S3, EIF3E, EIF4B, EMB, EPB41L3, EPHB2, EPHB6, EPHX2, ERG28, ERICH1, ERVMER34-1, ETHE1, EXOC3L4, EXOG, F10, FADS1, FADS2, FAIM2, FAM107A, FAM110B, FAM13A, FAM13C, FAM171A1, FAM20A, FAU, FBXO2, FBXO44, FCGR2A, FDCSP, FGD6, FGF13, FGF7, FGFR1, FHOD3, FKBP1A, FKBP5, FLNB, FLRT2, FLT3LG, FOXP2, FUT4, FXYD2, FXYD6, FZD7, G0S2, GAB1, GADD45B, GEM, GFRA1, GLUL, GNAL, GP1BA, GPR137, GPRC5B, GREM1, GRIA4, GSPT2, GSTM5, GUCY1A1, GUCY1B1, GXYLT2, GYPC, H2AC25, HAPLN3, HEBP1, HELLS, HEXD, HIF3A, HIVEP1, HLA-DMA, HLA-DPA1, HLA-DPB1, HLA-DQA1, HLA-DQB1, HLA-DRA, HLA-DRB1, HLF, HLX, HMCN2, HMGN3, HPGD, HS3ST3A1, HSD17B14, HSPA2, HSPB8, HTR2A, HYI, ICAM2, ID2, IFI27L2, IFNGR1, IGBP1, IGDCC4, IGFBP3, IGFBP5, IL11RA, IL15, IL15RA, IL27RA, IL33, IL34, IL3RA, IL4I1, IL6ST, IMPDH2, INPP4A, IRF8, ISOC1, ITGB8, ITIH5, JAK3, JAM2, KCNMB4, KHK, KIAA0408, KIAA1755, LAMA3, LAP3, LAYN, LDAF1, LGI2, LIFR, LIMA1, LIN7A, LPAR1, LRIG1, LRRC4C, LRRFIP2, LRRK1, LRRN3, LSAMP, LTBP2, LUC7L3, MAFB, MAOB, MAP1LC3A, MAP3K14, MARCKS, MARCKSL1, MCUB, MDK, MEIS1, MEIS2, MFAP4, MID1, MITF, MLH3, MNS1, MOXD1, MSC, MTERF2, MTHFD2, MUSK, MYCBP2, MYL6B, MYO16, MZT2A, NACA, NBEA, NCEH1, NCK1, NDRG2, NET1, NFAM1, NFASC, NFE2L3, NFIA, NFIB, NFYB, NLRP1, NME3, NMT2, NOP53, NPB, NPC2, NPDC1, NPM1, NRXN2, NSA2, OLFM1, OSBPL8, OSMR, OSR2, OTULIN, PAPLN, PAPSS2, PARK7, PARM1, PAXBP1, PBX3, PCDH11X, PCDH11Y, PCOLCE2, PEG10, PEX11A, PGF, PHF19, PHPT1, PHYKPL, PID1, PIK3R3, PITPNC1, PIWIL4, PKIA, PKP2, PLA2G4C, PLAAT4, PLD5, PLEKHF1, PM20D2, PNISR, POPDC2, POU2AF3, PPA1, PRELP, PRPS2, PRRX1, PSD, PSIP1, PSME2, PTGDS, PTGER1, PTGES, PTGFR, PTPRF, PTPRK, PYCARD, QPRT, RAB13, RAB30, RAB8B, RACK1, RAI2, RAMP2, RAMP3, RARB, RARRES2, RASGEF1A, RASL11A, RASL11B, RASSF5, RBP5, RELB, REX1BD, RGL1, RGMA, RGN, RGS16, RIC3, RIOX2, RNASE4, RND1, RND3, RNF146, RNF150, RNF207, RNF217, ROBO1, ROM1, RPA2, RPL10, RPL10A, RPL11, RPL12, RPL13, RPL15, RPL17, RPL18, RPL21, RPL22, RPL24, RPL26, RPL3, RPL30, RPL32, RPL34, RPL35A, RPL36, RPL36A, RPL36AL, RPL37, RPL38, RPL41, RPL5, RPL6, RPL7, RPL9, RPLP0, RPS10, RPS14, RPS15, RPS18, RPS19BP1, RPS2, RPS21, RPS23, RPS24, RPS25, RPS27, RPS27A, RPS3, RPS3A, RPS4X, RPS6, RPS8, RPS9, RPSA, RPUSD4, RRAS, RSL1D1, RSPO1, RSPO3, S100A13, S100A14, SAV1, SCAI, SCARA3, SCN7A, SCUBE2, SDHAF1, SDK1, SELENBP1, SELENOM, SELENOP, SEMA3A, SEMA5A, SERPINB9, SERPINF2, SFT2D2, SGF29, SH3BGRL2, SHISA3, SLAMF8, SLC22A3, SLC35F2, SLC7A7, SLC9A9, SLCO2B1, SLCO3A1, SMDT1, SMOC2, SNCAIP, SOD2, SORCS1, SORL1, SP5, SPIB, SPIC, SPINT1, SPNS2, SPTLC3, SRD5A1, SREBF2, SRSF5, SSBP2, STARD10, STING1, SV2B, SVIP, SYCE1L, SYNDIG1, SYS1, SYT1, TDO2, TECR, TGFB3, TGM2, THSD7A, THYN1, TIPE3, TLCD4, TMEM106C, TMEM108, TMEM123, TMEM163, TMEM176A, TMEM200C, TMEM205, TMEM255A, TMEM256, TMEM266, TMEM37, TMEM38A, TMEM70, TMEM97, TMT1A, TNFRSF1B, TNFSF10, TNFSF13B, TNFSF14, TNS3, TOM1L1, TPD52L1, TRHDE, TRMT11, TRPM4, TSC22D1, TSPAN11, TSTD1, TXNIP, TYMP, UBD, UGCG, USP53, VAMP1, VANGL2, VASH2, VCAM1, VEGFC, VIM, VIPR2, VWA1, WTAP, WWP1, ZFP36L2, ZHX2, ZMAT1, ZNF462, ZNF483, ZNF519, ZNF704, ZNF765, ZNF83

Column: 12276_2025_1573_MOESM2_ESM.xls-Supplementary_Table_13-Unnamed_34
Genes (980): A4GALT, AADACL2, AAMP, ABCA10, ABCA6, ABCA8, ABCA9, ABCD4, ABCG1, ABHD10, ABHD13, ABHD14A, ABHD5, ABI3BP, ABLIM1, ACAA2, ACAT1, ACCS, ACKR4, ACSS1, ACSS3, ACVRL1, ACYP1, ADAM15, ADAM33, ADAMTS1, ADAMTS5, ADAMTSL1, ADAMTSL3, ADAMTSL4, ADD3, ADGRB3, ADGRD1, ADGRL2, ADH1B, ADI1, ADK, AFF1, AGTR1, AHNAK, AHNAK2, AIF1L, AKR1C1, AKR1C2, AKR1C3, AKTIP, ALDH1A1, ALDH3A2, ALDH9A1, ANG, ANGPTL1, ANGPTL2, ANK2, ANKRD35, ANKRD65, ANXA1, ANXA2, ANXA4, AOX1, AP1S2, AP3S1, APBB1IP, APH1B, APOD, APOL3, APP, APPL1, AR, ARAP1, ARHGAP10, ARHGAP12, ARHGAP15, ARHGAP20, ARHGAP21, ARHGAP26, ARHGAP29, ARHGAP32, ARHGEF26, ARID5B, ARL2, ARL4D, ARL6IP5, ARMCX1, ARMCX2, ARRDC3, ASAP2, ASAP3, ASPA, ASPH, ASPN, ATF5, ATL1, ATP10D, ATP1A1, ATP6V0E1, ATP6V0E2, ATRAID, AZI2, B3GALNT1, BAG5, BBS2, BBX, BCAT1, BCHE, BCKDHB, BDH2, BEX3, BEX4, BHMT2, BICC1, BIN1, BLVRB, BMERB1, BNC2, BOC, BRI3, BST1, BTD, C15orf61, C16orf89, C17orf58, C1QTNF2, C1QTNF3, C1QTNF4, C1QTNF7, C1R, C1RL, C1orf54, C2orf76, C3, C7, CA5B, CAB39L, CACNB4, CADM3, CALCRL, CALHM2, CAPN5, CAPN6, CARD6, CARMIL1, CAVIN2, CBLB, CBR3, CC2D2A, CCDC146, CCDC32, CCDC51, CCDC80, CCDC90B, CCL11, CCN5, CCNG2, CD109, CD248, CD302, CD320, CD34, CD47, CD55, CD58, CD59, CD68, CD81, CD83, CD99, CDA, CDC14B, CDC26, CDCA7L, CDKN1C, CDKN2C, CDO1, CELF2, CENPC, CEP126, CEP131, CERCAM, CES1, CFD, CFH, CGNL1, CHADL, CHEK2, CHID1, CHODL, CHRDL1, CHST12, CILP, CITED2, CKS1B, CLDN11, CLEC2B, CLEC3B, CLIC2, CLIC3, CLIP4, CLN5, CLTB, CLU, CMBL, CMPK1, CMYA5, CNKSR3, CNTN1, COL14A1, COL16A1, COL4A4, COMMD8, COPZ2, COQ8A, CP, CPEB1, CPNE3, CPQ, CPVL, CRABP2, CREB5, CREBL2, CREG1, CRISPLD1, CRYBG3, CRYL1, CRYZ, CSRNP3, CST3, CSTB, CSTF2T, CTSF, CTSH, CTSK, CUTC, CXCL12, CYB5A, CYBRD1, CYP27A1, CYP2U1, CYP39A1, CYP4B1, CYP7B1, DAAM1, DAB2, DBN1, DCLK1, DCN, DDAH2, DDB2, DDIT3, DDIT4, DDR2, DEMA1, DENND1A, DENND4C, DEPP1, DHFR2, DHRS3, DIAPH1, DMXL2, DNAJB2, DNM1, DOCK11, DOCK4, DOCK9, DOK5, DPT, DPYD, DPYSL2, DSN1, DST, DTD1, DTNBP1, DYNC2LI1, EBF1, ECHDC2, ECI2, ECM2, EEF2K, EFEMP1, EGFR, EHBP1, EID1, EIF4EBP1, ELAC1, ELMO1, ELN, EMILIN2, EML1, EMP3, EPB41L2, EPB41L3, EPDR1, EPHA3, EPHX1, EPHX2, EPS15, EPS8L2, ERG28, ERGIC1, ERRFI1, ESD, ETAA1, ETNK2, EVC2, EXOC3L4, F10, FAIM2, FAM107A, FAM107B, FAM110B, FAM13A, FAM13C, FAM162A, FAM180A, FAM3C, FAM43A, FAM50B, FAXDC2, FBLN1, FBLN2, FBLN5, FBN1, FBRSL1, FBXO17, FBXO42, FBXO44, FCGRT, FDXR, FER, FEZ1, FGF10, FGF13, FGF7, FGFR1, FGL2, FIBIN, FIGN, FILIP1, FKBP5, FKBP8, FLRT2, FMNL1, FMO2, FN1, FNDC5, FOLH1, FOXO1, FOXP1, FOXP2, FREM1, FRMD3, FST, FSTL1, FTL, FUCA1, FUCA2, FXYD1, FYN, GAB1, GALNT11, GALNT12, GALNT15, GALNT16, GAS1, GAS6, GAS7, GASK1A, GASK1B, GFPT2, GFRA1, GGT1, GHDC, GLB1L, GLI3, GLRX, GLT8D1, GLUL, GNPDA2, GPBAR1, GPC3, GPC6, GPNMB, GPR153, GPRC5B, GPX4, GPX8, GREM1, GREM2, GSN, GSPT2, GSTA4, GSTM2, GSTM3, GSTM5, GTF2B, GXYLT2, GYPC, H2AC25, HAND2, HCFC1R1, HDAC4, HDDC2, HDDC3, HERC5, HEXB, HIF3A, HLA-DPA1, HLA-DRB1, HLF, HLTF, HLX, HMCN1, HMCN2, HMGB2, HMGCL, HPGD, HSCB, HSD11B1, HSD17B11, HSD17B14, HSD17B7, HSD3B7, HSPB2, HSPB6, HSPB8, HSPG2, HTR2A, HTRA1, HTRA3, ICAM2, IFIT1, IFNGR1, IGF1, IGFBP4, IGFBP6, IGSF10, IGSF8, IL11RA, IL15, IL15RA, IL16, IL17D, IL17RD, IL18, IL33, IMP3, IMPA1, INMT, INPP1, INTS6, IRAK3, ISCA2, ISLR, ITGB1BP1, ITGB8, ITM2A, ITM2B, ITPR3, JADE1, JAM2, JARID2, KANK1, KAT6B, KAZALD1, KAZN, KBTBD3, KCNMB4, KCNN3, KCNT2, KCTD12, KCTD3, KDSR, KIAA0408, KITLG, KLF12, KLF15, KLHL13, KRT222, KRT24, LAMA2, LAPTM4A, LARP6, LCMT1, LDAF1, LEPR, LGALS3, LGI1, LHFPL6, LIFR, LIMA1, LMO3, LONRF1, LPAR1, LPAR6, LRBA, LRIG3, LRP1, LRRC17, LRRC2, LRRK2, LRRN4CL, LSAMP, LSP1, LTBP3, LTBP4, LUM, LYNX1, LYPLAL1, LYRM1, LYRM9, MAB21L2, MAF, MAGI3, MAMDC2, MANSC1, MAOB, MAP3K6, MAP7D3, MAPK14, MAPKAP1, MARCHF3, MARCKS, MATN2, MBNL2, MBP, MCOLN3, MCUB, MEDAG, MEIS1, MEIS2, MEOX2, MESD, METAP1D, METRNL, MFAP4, MFAP5, MFSD6, MGP, MGST1, MID1, MITF, MLH3, MMP16, MMP23B, MMUT, MN1, MNS1, MORC4, MPC2, MPZL1, MRC2, MRNIP, MSANTD4, MTAP, MTARC2, MTERF2, MTUS1, MUSK, MXRA7, MYC, MYOC, MZT2A, NAAA, NAALAD2, NABP1, NAGLU, NAV3, NBEA, NCOR2, NDN, NDRG1, NDRG2, NEGR1, NENF, NET1, NFIA, NFIB, NFIX, NGF, NHSL2, NIBAN1, NINJ2, NIPAL2, NIPSNAP1, NOSTRIN, NOVA1, NPC2, NPDC1, NPHP3, NPR1, NR1H3, NR2F1, NR3C1, NRBP2, NRK, NRP1, NRXN2, NT5E, NTAN1, NTN1, NUCB2, NUCKS1, NUDT12, NUDT14, NUPR1, OAT, OGFRL1, OGN, OLFML1, OLFML3, OMD, OPHN1, ORC4, OSBPL8, OSR1, OSR2, OXR1, P3H3, P4HA2, PAK3, PALM, PAM, PAMR1, PAPSS2, PARD3B, PARP16, PBX1, PBX3, PCBD1, PCDH7, PCDH9, PCF11, PCNX2, PCOLCE, PCOLCE2, PCSK5, PCYOX1, PDE5A, PDGFRL, PEBP1, PEG3, PEX2, PHF19, PHGDH, PHYKPL, PI16, PID1, PIGF, PIGT, PIK3CA, PIK3R1, PIP4P2, PIR, PKIA, PLA2G12A, PLA2G2A, PLA2G4A, PLA2R1, PLAC9, PLAGL1, PLBD2, PLCB1, PLD3, PLEKHA6, PLEKHF1, PLP2, PLPBP, PLPP3, PLSCR4, PLTP, PLXDC1, PLXDC2, PMP22, PMVK, PNPLA4, PODN, POGLUT3, PPIC, PPL, PPM1N, PPP1R10, PRCP, PRDM6, PRELID2, PRELP, PRIMPOL, PRKCA, PRNP, PROS1, PRRG3, PRRT2, PRRX1, PRRX2, PSAP, PSIP1, PTGDS, PTGER1, PTGER3, PTGES, PTGFR, PTGIS, PTHLH, PTN, PTPRD, PTPRF, PTPRN2, PUS7L, PXDC1, PXK, PXN, PYGL, QPRT, QSOX1, RAB22A, RAB30, RAB3IL1, RAB8B, RAB9A, RAI2, RAMP2, RAP2B, RASSF2, RBM43, RDH14, RECK, RERG, REXO2, RFC1, RFNG, RFXAP, RGCC, RGL1, RGMA, RGMB, RGN, RGS22, RHOBTB3, RHOD, RHOJ, RHOU, RIDA, RINL, RMND5B, RNASE4, RNF13, RNF146, RNF170, RNF212, RNF217, RNH1, RNPC3, ROBO3, ROR1, RORA, RORB, RPA2, RSPO3, RSRP1, RTN3, RUNX1T1, S100A10, S100A4, S100A6, S1PR2, SAMHD1, SAP30, SASH1, SAV1, SCARA3, SCARA5, SCG5, SCN1B, SCN7A, SCP2, SCPEP1, SDCBP, SELENBP1, SELENOP, SELENOW, SEMA3B, SEMA3C, SEMA3E, SEMA6A, SEPTIN1, SERPINE2, SERPINF1, SERPING1, SESN3, SETD7, SETMAR, SFRP1, SFRP2, SFRP4, SFT2D2, SGCD, SGCG, SGF29, SGMS1, SGMS2, SH3BGRL3, SH3BP5, SH3D19, SH3PXD2B, SHC2, SHC3, SHISA3, SHISA6, SHTN1, SLC16A2, SLC16A4, SLC19A2, SLC25A4, SLC27A3, SLC29A1, SLC2A13, SLC43A3, SLC48A1, SLIT2, SLIT3, SLPI, SMARCA2, SMARCD2, SMIM1, SMIM14, SMIM19, SNED1, SNRPN, SNUPN, SNX16, SNX18, SNX2, SNX21, SOCS1, SOCS2, SOD1, SOD3, SORCS2, SPARCL1, SPART, SPATA6, SPEF2, SPON2, SPRED2, SPRY1, SPRY2, SPTAN1, SPTBN1, SREBF1, SRGAP1, SRI, SRM, SRPX, SRSF5, SSC5D, SSH2, SSPN, ST3GAL4, STEAP1, STEAP2, STEAP4, STIM1, STK24, STK3, STMN3, STON2, SULT1A1, SUMF1, SUMO3, SVBP, SVEP1, SYNE1, SYNE3, SYTL4, TACC1, TASP1, TBC1D12, TBC1D5, TCAF1, TCEA3, TCEAL7, TCF21, TCF7L2, TCN2, TENT5A, TGFB3, TGFBR3, THBS3, THY1, THYN1, TIFA, TIMP2, TIMP3, TIPE3, TK2, TLN2, TLR3, TLR5, TM2D2, TM7SF3, TMED3, TMEFF2, TMEM106C, TMEM108, TMEM132C, TMEM140, TMEM144, TMEM150A, TMEM237, TMEM243, TMEM25, TMEM60, TMEM9, TMEM91, TMOD2, TMT1A, TMTC2, TNFAIP6, TNFSF13B, TNFSF14, TNXB, TPD52L1, TPGS2, TPST1, TRABD2B, TRIM2, TRIM22, TRIM7, TRIOBP, TRIP10, TRMT11, TRPC1, TSPAN4, TSPO, TSTD1, TTC39C, TUBA1B, TUBGCP4, TWIST2, TXNIP, UAP1, UBE2D4, UBE2E2, UCHL1, UGDH, UGP2, USF3, USP53, UST, VAT1, VEGFB, VEGFC, VEGFD, VGLL3, VIPR2, VIT, VKORC1, WASHC3, WNT2B, WWP1, XPNPEP1, XPNPEP2, YEATS4, ZBTB16, ZBTB20, ZC3H6, ZC3HAV1, ZDHHC7, ZFHX4, ZFP36L2, ZFPM2, ZFYVE21, ZHX3, ZMAT3, ZNF106, ZNF181, ZNF302, ZNF385A, ZNF385B, ZNF423, ZNF519, ZNF704
